Paper: PMC8811023
Source: Rummagene, which extracts columns of genes from supplementary tables. Genes are given as human symbols even where the study used another organism, and not in the table's order.

Column: 41598_2022_Article_5760.nxml--Antigen
Caption: and MACSQuantify software ver. 2.5 for the cell size, granularity, and expression of CD45, CD3**1**  List of antibodies used during flow cytometric analysisCD45CD34CD31CD146CD105CD157CD200
Genes (6): CD200 PTPRC MCAM PECAM1 BST1 CD34
